Paper: PMC8087678 (part 1 of 4)
Source: Rummagene, which extracts columns of genes from supplementary tables. Genes are given as human symbols even where the study used another organism, and not in the table's order.

Column: 41467_2021_22720_MOESM5_ESM.xlsx-Sheet1-Supplementary_Data_3_Upregulated_PRC2--CGI_genes_across_different_cancer_types
Caption: PRC2−-CGI gene class, which is considered to have relatively ubiquitous expression across different cell types**3**  Supplementary Data 3
Genes (2172): AACS, AAK1, ABCA7, ABCB8, ABCB9, ABCC1, ABCC10, ABCC5, ABCD1, ABHD11, ABHD3, ABHD5, ABI2, ABL2, ACAD11, ACAD8, ACBD6, ACBD7, ACCS, ACD, ACER2, ACOT7, ACP6, ACSL4, ACTMAP, ACTR3B, ACTR5, ACY1, ACYP1, ADAM10, ADAM9, ADAMTS10, ADAMTS3, ADAT2, ADAT3, ADCY6, ADGRL1, ADSS1, AEN, AFAP1, AFMID, AGAP1, AGBL2, AGBL3, AGO2, AGTRAP, AIF1L, AJUBA, AKAP5, AKR1B1, AKT3, ALDH4A1, ALG1, ALG10, ALKBH6, AMACR, AMER1, AMMECR1, AMOT, AMPD2, ANKEF1, ANKRD13B, ANKRD13D, ANKRD16, ANKRD37, ANKRD52, ANKRD65, ANKS3, ANKS6, ANKZF1, ANLN, ANO8, ANOS1, ANTKMT, ANTXR1, AP1G2, AP1M2, AP1S3, AP4M1, AP5Z1, APH1B, APOLD1, AR, ARG2, ARHGAP19, ARHGAP23, ARHGAP26, ARHGAP33, ARHGAP39, ARHGAP4, ARHGAP42, ARHGAP44, ARHGAP9, ARHGEF1, ARHGEF10, ARHGEF11, ARHGEF16, ARHGEF18, ARHGEF2, ARHGEF39, ARID3A, ARID3B, ARL16, ARL2, ARL4A, ARL4C, ARL6IP6, ARMC9, ARNT2, ASAH2B, ASAP1, ASF1B, ASNS, ASPHD1, ASPHD2, ASPM, ASPSCR1, ATAD2, ATAD3A, ATAD3B, ATAD5, ATF7-NPFF, ATG16L2, ATP13A2, ATP1B3, ATP6V1E2, ATP8B3, ATPSCKMT, ATXN7L2, AUNIP, AURKA, AURKB, AVEN, AVL9, AXIN1, B3GALNT2, B3GALT4, B3GAT1, B3GNT7, B4GALNT4, B4GALT4, B9D1, B9D2, BAG2, BAIAP2L1, BAMBI, BANK1, BARD1, BBC3, BBS12, BCAS4, BCAT1, BCL11B, BCL2L12, BCL9, BCL9L, BEND3, BEX2, BEX4, BHLHA15, BICD1, BICDL1, BID, BIN2, BIRC3, BIRC5, BLACAT1, BLM, BLTP2, BOLA3, BPHL, BRD3OS, BRD9, BRI3BP, BRIP1, BRIX1, BRSK1, BTK, BUB1, BUB1B, BZW2, C10orf95, C11orf98, C17orf100, C17orf107, C17orf113, C18orf54, C19orf73, C1QTNF6, C1orf159, C1orf198, C1orf35, C1orf56, C1orf74, C2, C20orf96, C21orf58, C2CD3, C2orf15, C4orf46, C5orf34, C6orf132, C6orf52, C8orf76, C9orf40, CABCOCO1, CABLES2, CABYR, CACNA1H, CACNA2D1, CACNB1, CACYBP, CAD, CALHM2, CAMKK1, CAMKMT, CAMSAP2, CAMSAP3, CAPN10, CAPN15, CAPN5, CARD11, CARMIL1, CARNS1, CARS2, CASP2, CBFA2T2, CBL, CBLC, CBX1, CBX2, CBX5, CBX6, CCDC102A, CCDC112, CCDC120, CCDC127, CCDC134, CCDC137, CCDC138, CCDC14, CCDC148, CCDC154, CCDC157, CCDC160, CCDC18, CCDC191, CCDC24, CCDC28B, CCDC34, CCDC40, CCDC51, CCDC6, CCDC68, CCDC77, CCDC97, CCHCR1, CCM2, CCNA2, CCNB1, CCNB2, CCNE1, CCNF, CCNG2, CCNJL, CCNL2, CCZ1, CD200, CD274, CD58, CDC20, CDC25A, CDC25C, CDC42BPG, CDC42EP3, CDC45, CDC6, CDC7, CDCA2, CDCA3, CDCA4, CDCA5, CDCA7, CDCA7L, CDCA8, CDH3, CDIN1, CDK1, CDK16, CDK18, CDK19, CDK2, CDK5, CDK5R1, CDK8, CDKL5, CDKN2D, CDON, CDR2L, CDS1, CELSR2, CELSR3, CENATAC, CENPE, CENPF, CENPH, CENPI, CENPK, CENPL, CENPM, CENPN, CENPO, CENPP, CENPQ, CENPS, CENPT, CENPU, CENPW, CEP112, CEP131, CEP15, CEP152, CEP170, CEP250, CEP290, CEP295, CEP41, CEP43, CEP55, CEP72, CEP76, CEP85, CEP89, CERS3, CERS5, CERS6, CFAP119, CFAP144, CFAP221, CFAP251, CFAP263, CFAP36, CFAP53, CFAP69, CFAP90, CGN, CHAC1, CHAC2, CHAF1A, CHAF1B, CHD3, CHD7, CHEK1, CHEK2, CHFR, CHIC1, CHKA, CHKB, CHML, CHMP4C, CHN1, CHORDC1, CHRNA5, CHRNB1, CHST6, CHST7, CHTF18, CIAO3, CIB2, CIBAR1, CIMIP2C, CIP2A, CIT, CITED4, CKAP2, CKAP2L, CKB, CKS1B, CLASRP, CLBA1, CLCN4, CLCN5, CLDN4, CLDN7, CLGN, CLIP3, CLK2, CLK4, CLN3, CLPB, CLSPN, CLTRN, CMC2, CMSS1, CMTM3, CMTM4, CNIH4, CNOT6, CNTN1, COG2, COL16A1, COL21A1, COL26A1, COMTD1, COQ3, CORO1A, CORO7, COX19, COX20, COX4I2, CPAMD8, CPAP, CPOX, CPSF4, CPT1B, CRACD, CRB3, CREB3L1, CRIM1, CRIP3, CRISPLD1, CSAD, CSKMT, CSNK1E, CSNK1G1, CSPP1, CSRP2, CSTF2, CSTPP1, CTBP2, CTH, CTNNA2, CTPS1, CTSC, CTTNBP2, CTTNBP2NL, CTU1, CTU2, CTXN1, CUL7, CXCL3, CYB561, CYB561D1, CYB5R2, CYFIP2, CYP2S1, CYP2W1, CYRIB, CYTH2, CYTL1, DAB2IP, DAGLB, DAPK1, DARS2, DBF4B, DBN1, DBNDD1, DCAF13, DCAF16, DCDC2, DCK, DCLRE1B, DCLRE1C, DCTN5, DCUN1D1, DDIAS, DDR1, DDX10, DDX11, DDX39A, DDX39B, DDX55, DECR2, DENND1B, DENND2C, DENND4B, DEPDC1, DEPDC1B, DEPTOR, DERL3, DHFR, DHRS11, DHX34, DHX35, DHX37, DIAPH2, DIAPH3, DIPK1A, DIRAS1, DISC1, DLG3, DLG4, DLG5, DLGAP5, DMD, DMTF1, DNA2, DNAAF1, DNAAF3, DNAJC10, DNAJC2, DNAL1, DNAL4, DNM1, DNMT1, DNMT3A, DNMT3B, DOCK6, DOHH, DONSON, DPCD, DPEP2, DPH7, DPY19L1, DRC10, DRC3, DRC4, DRC9, DROSHA, DSC2, DSCC1, DSEL, DSG2, DSN1, DSTYK, DTD1, DTL, DTNA, DTX3, DTYMK, DUS4L, DUSP14, DXO, DYNLT2B, DYRK1B, DYRK2, DZIP1, DZIP1L, E2F1, E2F3, E2F5, E2F7, E2F8, E4F1, ECT2, EDA, EDIL3, EEF1AKMT1, EEF1E1, EEIG2, EFHC1, EGLN2, EGLN3, EHHADH, EHMT2, EIF2AK2, EIF4A1, EIPR1, ELAPOR2, ELK4, ELMO3, ELOVL4, EMB, EMC6, EMC9, EME1, EME2, EML2, ENAH, ENO2, ENO3, ENPP3, ENTPD7, ENTPD8, ENTREP3, EOLA1, EPCAM, EPHA7, EPHX3, EPN3, EPPK1, EPS8L1, ERBB3, ERCC6L, ESCO2, ESPL1, ESRP1, ESRP2, ETV1, ETV4, ETV6, EVPL, EXO1, EXOC6B, EXOSC2, EXOSC3, EXPH5, EZH2, FAAP24, FABP5, FADD, FADS1, FADS2, FADS3, FAM117B, FAM131A, FAM135A, FAM161A, FAM171A1, FAM171A2, FAM171B, FAM193B, FAM217B, FAM219B, FAM221A, FAM222B, FAM3B, FANCA, FANCB, FANCC, FANCD2, FANCG, FANCI, FANK1, FAR1, FAXC, FBF1, FBLIM1, FBLN1, FBN3, FBXL18, FBXL19, FBXL2, FBXO17, FBXO27, FBXO41, FBXO44, FBXO45, FBXO5, FBXW9, FCHSD1, FDX2, FEN1, FER, FGD1, FGD6, FGFR1, FGFR4, FGGY, FHOD1, FIGN, FIGNL1, FIRRM, FKBP11, FLVCR1, FMNL2, FMNL3, FNBP1L, FNDC3B, FOLH1, FOXA3, FOXM1, FOXRED2, FOXS1, FRAS1, FRMD6, FSAF1, FSCN1, FSIP1, FUOM, FUT6, FUT8, FZD3, FZD5, FZD6, FZD7, FZD8, G6PC3, G6PD, GAB2, GABBR1, GABRB3, GALE, GALK1, GALNS, GALNT12, GALNT6, GALNT7, GAMT, GAN, GAREM2, GARIN5A, GCA, GCHFR, GCLM, GCSH, GDAP1, GDF15, GEMIN2, GEMIN8, GEN1, GET4, GFER, GINS1, GINS2, GINS3, GINS4, GIT1, GIT2, GK, GLA, GLDC, GLI2, GLS, GLYCTK, GMDS, GMIP, GMNN, GMPPB, GNB1L, GNG4, GNPDA2, GNPNAT1, GON4L, GPATCH2, GPC2, GPC3, GPC4, GPD2, GPR107, GPR143, GPR176, GPR180, GPR19, GPRC5B, GPRIN1, GPS2, GPSM1, GPSM3, GPT2, GRAMD1A, GRB14, GRHL2, GRPEL2, GRTP1, GSDMA, GSTA4, GSTCD, GSTM2, GSTM4, GTF2IRD1, GTPBP2, GTPBP3, GTPBP8, GTSE1, GULP1, H1-4, H2AC11, H2AC17, H2AC20, H2AC25, H2AC7, H2AC8, H2AX, H2BC11, H2BC21, H2BC26, H2BC6, H2BC7, H2BC9, H3C10, H3C4, H3C6, H4C16, H4C4, H4C5, H4C8, HACD1, HAPLN3, HAPSTR2, HASPIN, HAUS5, HAUS6, HAUS7, HAUS8, HCN3, HDAC10, HDAC11, HDAC2, HDAC4, HDAC7, HDGFL3, HEATR1, HELLS, HELZ2, HIF1AN, HILPDA, HIP1R, HJURP, HK1, HK2, HMBS, HMGB3, HMMR, HNF1A, HOMER1, HOMER3, HOOK2, HPDL, HPN, HROB, HSD11B1L, HSD17B1, HSD17B6, HSD17B7, HSPG2, HVCN1, HYAL3, HYLS1, ICA1, IFFO1, IFI27L1, IFNAR2, IFNLR1, IFT140, IFT172, IFT52, IFT56, IFT57, IFT70B, IFT80, IFT81, IGF1R, IGF2BP2, IGF2BP3, IGSF3, IKBIP, IL4I1, ILDR1, INAVA, INCENP, INO80E, INPP5D, INPP5E, INPP5F, INTS7, INTS8, IPO4, IPPK, IQCC, IQCE, IQCK, IQGAP1, IQGAP3, IRF7, IRX2, ISYNA1, ITGA6, IZUMO4, JADE2, JADE3, JAG1, JARID2, JMJD4, JMJD7-PLA2G4B, JPT1, JRK, JRKL, KANSL1L, KATNIP, KCNH2, KCNJ11, KCNJ14, KCNK1, KCNT2, KCTD13, KCTD14, KCTD6, KCTD7, KDM5B, KHDC1, KHDC4, KHDRBS3, KIAA0753, KICS2, KIF11, KIF13B, KIF14, KIF15, KIF18B, KIF1A, KIF20A, KIF20B, KIF21A, KIF21B, KIF22, KIF23, KIF2A, KIF2C, KIF3A, KIF3C, KIF4A, KIF7, KIF9, KIFC1, KIFC2, KIRREL1, KLC2, KLF13, KLF7, KLF8, KLHDC9, KLHL13, KLHL42, KLHL5, KLK8, KMT5C, KNDC1, KNL1, KNOP1, KNSTRN, KNTC1, KPNA2, KPTN, KRABD3, KREMEN2, KRT19, KRT86, KRTCAP2, KRTCAP3, KSR1, KYAT1, L1CAM, L2HGDH, L3HYPDH, LAMA5, LARGE2, LARP6, LBHD1, LCA5, LCMT1, LCN12, LCOR, LDAF1, LDB1, LDOC1, LEMD1, LENG9, LGR4, LHFPL2, LIAT1, LIG1, LIG3, LIMK1, LIMK2, LIN37, LINGO1, LIPT2, LLGL1, LMBR1L, LMCD1, LMNB1, LMNB2, LMNTD2, LMTK3, LNP1, LNPEP, LPAR2, LPCAT1, LPCAT4, LPXN, LRATD2, LRCH4, LRFN1, LRFN4, LRP12, LRP8, LRR1, LRRC14, LRRC23, LRRC3, LRRC37B, LRRC45, LRRC46, LRRC61, LRRC75A, LRRC75B, LRRC8B, LRRFIP2, LRRN1, LRWD1, LSM12, LSM8, LTB4R, LTBP1, LTO1, LUC7L, LY6K, LYAR, LZTS2, LZTS3, MACIR, MAD1L1, MAD2L1, MAD2L2, MAFG, MAG, MAGIX, MAGOHB, MAMSTR, MAP1B, MAP3K1, MAP3K10, MAP3K12, MAP3K13, MAP3K14, MAP3K9, MAP4K1, MAP4K2, MAP4K3, MAP6D1, MAP7, MAP7D3, MAP9, MAPK3, MAPK8IP3, MARK1, MARK2, MARS2, MARVELD2, MARVELD3, MAST2, MASTL, MATCAP1, MB21D2, MBLAC1, MBOAT2, MCF2L, MCM10, MCM2, MCM3, MCM4, MCM5, MCM6, MCM8, MCRIP2, MCTS2, MDK, MDM4, ME2, MED15, MED22, MED25, MEGF6, MEST, METTL1, METTL18, METTL27, METTL8, METTL9, MEX3A, MEX3B, MFAP2, MFGE8, MFHAS1, MFSD12, MICAL1, MICALL2, MICB, MIER2, MINDY2, MIS18A, MIS18BP1, MKI67, MMACHC, MMD, MME, MMP17, MMS22L, MND1, MNMIP1, MOB3A, MOB3B, MOCS3, MOK, MORN5, MPHOSPH9, MPZL1, MREG, MRGBP, MRM1, MRNIP, MROH1, MROH6, MRPL13, MRPS23, MRPS30, MRTFA, MSANTD3, MSH2, MSH5, MSH6, MSI1, MSI2, MSRB3, MST1R, MSTO1, MTA3, MTBP, MTCL2, MTCP1, MTERF1, MTFP1, MTFR1, MTFR2, MTG1, MTHFD1L, MTHFD2, MTMR2, MUC2, MUC6, MUTYH, MVD, MXD3, MYBL2, MYCN, MYEF2, MYH10, MYH14, MYL5, MYLIP, MYNN, MYO19, MYO5C, MZF1, MZT2A, N4BP2L1, N4BP3, NAA25, NAA40, NAALADL2, NABP1, NABP2, NADSYN1, NARF, NAT14, NAT9, NBEAL2, NCAPD2, NCAPG, NCAPH, NCDN, NCK2, NCOR2, NCS1, NDC1, NDC80, NDE1, NDOR1, NDRG3, NDUFA9, NDUFAF6, NECAB3, NECTIN1, NEIL3, NEK11, NEK2, NELL2, NEMP1, NEO1, NF2, NFATC4, NFE2L3, NFKBID, NFKBIE, NFKBIZ, NFXL1, NHSL3, NIPA1, NIPAL3, NIPSNAP2, NIT2, NKRF, NLGN2, NLN, NME1, NME1-NME2, NMI, NOCT, NOL12, NOP16, NOPCHAP1, NOTCH3, NPC1, NPHP3, NPHP4, NPM3, NPRL3, NQO1, NQO2, NR2C2AP, NR6A1, NRBP2, NREP, NRIP1, NRM, NRSN2, NRTN, NSD1, NSD2, NSMCE2, NSUN5, NT5C3A, NT5DC2, NT5DC3, NTAQ1, NTHL1, NTM, NUAK2, NUDCD1, NUDT1, NUDT17, NUDT8, NUF2, NUFIP1, NUMBL, NUP107, NUP155, NUP37, NUP62, NUP62CL, NUP93, NUPR2, NUSAP1, NVL, NXN, OAZ3, OCLN, ODAD4, ODF2L, OFD1, OIP5, OLFM2, OPLAH, OPN3, ORAI2, ORC1, ORC6, OSCAR, OSCP1, OTUB2, OTUD6B, P2RX4, P3H1, P3H3, P3H4, P4HTM, PABPC1L, PACC1, PACRGL, PACS1, PAFAH1B3, PAGR1, PAK1, PALB2, PALM, PALS2, PAM16, PANK1, PAPSS1, PAQR3, PAQR4, PARD6A, PARD6G, PARPBP, PASK, PBK, PBLD, PC, PCBP4, PCCB, PCK2, PCNX2, PCNX3, PCSK4, PCYOX1L, PDCD2L, PDE5A, PDE6B, PDE7A, PDE9A, PDF, PDGFC, PDGFD, PDK1, PDK3, PDLIM7, PDP1, PDPN, PDSS1, PEDS1, PELI1, PF4, PFDN4, PFDN6, PFKFB2, PFKFB4, PFKM, PGAP4, PGBD1, PGBD5, PGM2L1, PHC1, PHETA1, PHF21B, PHF6, PHGDH, PHKA2, PHKG2, PHLDA1, PHLDB2, PHLDB3, PHYKPL, PIAS3, PIDD1, PIERCE1, PIERCE2, PIGC, PIGS, PIGX, PIM2, PIMREG, PINX1, PIP5K1C, PIP5KL1, PITPNM1, PJVK, PKM, PKMYT1, PKN3, PKP2, PKP3, PLA2G6, PLAAT3, PLAG1, PLCB3, PLCB4, PLCH1, PLCH2, PLD2, PLD6, PLEKHB2, PLEKHG2, PLEKHG4B, PLEKHG6, PLK4, PLOD2, PLOD3, PLPP2, PLPPR3, PLS1, PLXNA1, PLXNA3, PLXNB3, PMAIP1, PMEL, PMEPA1, PMF1-BGLAP, PMM2, PNMA1, PNMA8A, POC1A, PODXL, POGK, POLA1, POLB, POLD1, POLD3, POLD4, POLE2, POLG2, POLM, POLQ, POLR1B, POLR1G, POLR3D, POLR3G, POMT2, POP1, POP4, PORCN, POU5F1, PPAN, PPAT, PPFIA1, PPIH, PPM1H, PPM1N, PPOX, PPP1R13L, PPP1R16A, PPP1R37, PPP1R9A, PPP2R3A, PRAG1, PRAME, PRC1, PRDM11, PRDM4, PRELID3A, PRICKLE3, PRIM1, PRKCZ, PRKD2, PRKRIP1, PRKX, PRMT2, PRMT2IP, PRMT3, PROCA1, PROSER1, PROSER3, PRPF40B, PRR11, PRR12, PRR19, PRRT2, PRRT3, PRSS16, PRSS21, PRSS27, PRTFDC1, PRXL2B, PSAT1, PSD3, PSMC3IP, PSMG3, PSPH, PSRC1, PTCD1, PTGFRN, PTK6, PTK7, PTPN13, PTPN14, PTPRZ1, PTRH2, PTS, PTTG1, PUS1, PUS7, PUSL1, PXDN, PXYLP1, PYCR1, PYCR3, PYGO2, QPCTL, QRICH2, QSER1, QSOX2, QTGAL, R3HDM1, RAB11FIP1, RAB24, RAB34, RAB3D, RAB3IP, RAB42, RABEP2, RABIF, RABL2A, RABL2B, RABL6, RAC3, RACGAP1, RAD18, RAD51, RAD51AP1, RAD51D, RAD54B, RAD54L, RADX, RAE1, RAI14, RALGPS1, RALGPS2, RANBP17, RAP2A, RARG, RASL11B, RASSF2, RASSF8, RAVER1, RAVER2, RBL1, RBM11, RBM28, RBM34, RBM47, RCC1, RCCD1, RCE1, RCL1, RCN2, RCOR2, RDH10, REC8, RECQL4, REEP2, RELB, RELL2, REX1BD, REXO5, RFC3, RFC4, RFC5, RFWD3, RFX5, RFXANK, RGL2, RGL3, RGS12, RGS17, RGS5, RHBDD3, RHBDF1, RHBDF2, RHNO1, RHOBTB2, RHOV, RHPN1, RIBC1, RIC8B, RIGI, RIMKLB, RIPK2, RMI1, RMI2, RNASE4, RNASEH2A, RNASET2, RND2, RNF166, RNF168, RNF208, RNF24, RNF32, RNF44, RNF8, RNFT2, ROBO1, ROR1, RP9, RPA3, RPGRIP1L, RPL22L1, RPL36A, RPL39L, RPP21, RPP40, RPS6KL1, RPUSD3, RRM2, RRP12, RRP9, RSRP1, RTKN, RTKN2, RTL10, RTL6, RTL8B, RTN2, RTN4R, RTTN, RUFY2, RUNDC1, RUNDC3A, RUSC1, RUVBL1, S1PR4, SAAL1, SAC3D1, SACK1D, SACK1E, SACK1G, SACK1H, SACS, SALL4, SAMD14, SAMD15, SANBR, SAP30, SARS2, SASS6, SBF1, SBK1, SCAMP5, SCD, SCMH1, SCN9A, SCNN1A, SDCBP2, SDHAF3, SDK1, SDR42E1, SEC61A2, SEH1L, SEL1L3, SELENOI, SEM1, SEMA3C, SEMA3G, SEMA4C, SEMA6A, SEMA6B, SETD4, SETD6, SFI1, SFN, SFRP2, SFXN2, SFXN5, SGO1, SGO2, SGSM2, SH2B2, SH3BP2, SH3GLB2, SH3PXD2B, SH3RF2, SH3YL1, SHC2, SHC4, SHCBP1, SHISA9, SHKBP1, SHROOM2, SHROOM4, SINHCAF, SIPA1L3, SIRAL2, SIRT6, SIRT7, SIX4, SKA1, SKA3, SKP2, SLC10A3, SLC12A9, SLC16A1, SLC16A13, SLC16A5, SLC17A9, SLC18B1, SLC19A1, SLC1A5, SLC22A15, SLC25A10, SLC25A15, SLC25A19, SLC25A22, SLC25A24, SLC25A29, SLC25A33, SLC25A35, SLC25A36, SLC26A2, SLC26A6, SLC27A3, SLC27A5, SLC29A2, SLC2A1, SLC2A6, SLC33A2, SLC35D4, SLC35E3, SLC36A1, SLC37A4, SLC38A1, SLC38A12, SLC38A6, SLC38A7, SLC39A10, SLC39A3, SLC39A4, SLC39A6, SLC41A1, SLC43A2, SLC44A2, SLC44A3, SLC45A3, SLC45A4, SLC49A3, SLC4A8, SLC52A2, SLC5A1, SLC5A3, SLC5A6, SLC61A1, SLC67A1, SLC67A2, SLC68A1, SLC6A15, SLC6A6, SLC6A9, SLC75A1, SLC7A1, SLC9A1, SLC9A7, SMARCA4, SMARCD1, SMC2, SMC4, SMC6, SMCR8, SMG9, SMIM1, SMIM13, SMIM3, SMTN, SMYD5, SNAPC1, SNAPC4, SNPH, SNRPD1, SNX10, SNX27, SNX29, SNX8, SOCS1, SOCS7, SORD, SORT1, SOX12, SOX15, SOX2, SPACA6, SPAG4, SPAG5, SPAG8, SPAST, SPATA17, SPATA33, SPATS2, SPC24, SPC25, SPDL1, SPECC1, SPI1, SPIN4, SPINDOC, SPINT1, SPINT2, SPIRE2, SPMIP4, SPMIP5, SPNS1, SPRED1, SPRING1, SPRY4, SPSB2, SQLE, SRC, SRCAP, SRD5A1, SRD5A3, SRMS, SRRM3, SRXN1, SS18L1, SSX2IP, STARD4, STARD5, STC2, STEAP1, STIL, STK10, STK11IP, STK17B, STK36, STK39, STMN1, STMN3, STPG1, STRA8, STRBP, STRIP2, STX6, STXBP2, STXBP4, STYK1, SUCO, SULT4A1, SUSD6, SUV39H1, SUV39H2, SWAP70, SYCE1L, SYCE3, SYNGAP1, SYNGR1, SYT11, SYTL1, TACC3, TAF1A, TAF1C, TAF4, TAF4B, TAFA5, TAFAZZIN, TAP2, TARBP1, TAX1BP3, TBC1D10B, TBC1D16, TBC1D22B, TBC1D31, TBCCD1, TBKBP1, TBX6, TC2N, TCEAL3, TCF19, TCF3, TCF4, TCF7, TCFL5, TCOF1, TCTN2, TDG, TDP1, TDRD6, TDRKH, TEAD2, TEC, TEDC2, TENM3, TEPSIN, TES, TESMIN, TET3, TEX10, TFAP4, TFRC, TGDS, TGIF2, THEMIS2, THNSL1, THNSL2, THOP1, THRA, THUMPD2, TIAM1, TICRR, TIGD1, TIGD5, TIMELESS, TIMM8A, TIPIN, TK1, TLCD1, TLCD3A, TLCD5, TLE6, TM6SF2, TM7SF2, TMC6, TMC7, TMCC1, TMED3, TMEM102, TMEM107, TMEM120B, TMEM131L, TMEM132A, TMEM144, TMEM160, TMEM164, TMEM165, TMEM177, TMEM182, TMEM184B, TMEM198, TMEM200A, TMEM201, TMEM216, TMEM231, TMEM237, TMEM238, TMEM41A, TMEM45A, TMEM65, TMEM67, TMEM79, TMEM87A, TMSB15A, TMTC2, TMTC3, TNFRSF12A, TNFRSF21, TNFRSF4, TNNC2, TNNI3, TNNT1, TONSL, TOP1MT, TOP2A, TOPBP1, TOR2A, TOX, TP53BP1, TP53I11, TP53I3, TPBG, TPCN2, TPD52, TPGS1, TPK1, TPM1, TPM2, TPRN, TPX2, TRAF2, TRAIP, TRAM1L1, TRAM2, TRIM11, TRIM29, TRIM3, TRIM45, TRIM52, TRIM59, TRIM65, TRIO, TRIP10, TRIP13, TRMT2A, TRMT6, TRMU, TRNP1, TROAP, TRPC1, TRPS1, TRPV3, TRPV4, TSC22D4, TSEN2, TSEN54, TSNARE1, TSNAXIP1, TSPAN10, TSPAN17, TSPYL2, TSSK6, TTC13, TTC21A, TTC39B, TTC9, TTF2, TTK, TTLL1, TTLL3, TTPAL, TTYH3, TUBA1A, TUBA3D, TUBB2B, TUBB3, TUFT1, TULP3, TUSC3, TUT1, TWNK, TYMS, TYRO3, TYSND1, U2AF1L4, UBE2C, UBE2S, UBE2T, UBE3D, UBXN11, UBXN7, UCHL1, UCHL3, UCK2, UFSP1, UHRF1, UMPS, UNC119, UNC119B, UNC5D, UNKL, UPF3B, UPP1, UQCC2, UQCC3, URB1, URB2, USB1, USP21, USP28, USP31, USP35, USP54, USPL1, UTP14A, UTP25, UVSSA, UXS1, VAMP1, VANGL2, VASH2, VAV2, VEGFA, VGLL4, VLDLR, VMO1, VOPP1, VPS45, VRK1, VSIG10, VWCE, WASF1, WDHD1, WDR12, WDR24, WDR27, WDR35, WDR4, WDR53, WDR54, WDR62, WDR74, WDR90, WFDC3, WFS1, WWC1, WWTR1, XKRX, XPNPEP3, XPO4, XPO5, XPR1, XRCC2, XRCC3, XRCC4, XXYLT1, YAE1, YBX2, YBX3, YEATS2, YJEFN3, YOD1, YPEL1, ZAP70, ZBED5, ZBED8, ZBTB35, ZBTB4, ZC2HC1A, ZC3H3, ZC3H8, ZDHHC1, ZDHHC13, ZDHHC23, ZDHHC7, ZDHHC8, ZFAND2A, ZFP41, ZFP64, ZFP69B, ZGLP1, ZIC2, ZMAT1, ZMAT3, ZMIZ2, ZMYND19, ZNF107, ZNF112, ZNF114, ZNF121, ZNF138, ZNF14, ZNF142, ZNF185, ZNF213, ZNF219, ZNF251, ZNF28, ZNF280C, ZNF281, ZNF292, ZNF296, ZNF30, ZNF300, ZNF316, ZNF320, ZNF322, ZNF334, ZNF335, ZNF337, ZNF341, ZNF354A, ZNF367, ZNF384, ZNF426, ZNF43, ZNF432, ZNF446, ZNF468, ZNF473, ZNF48, ZNF485, ZNF488, ZNF496, ZNF497, ZNF512, ZNF517, ZNF525, ZNF528, ZNF530, ZNF532, ZNF547, ZNF57, ZNF580, ZNF581, ZNF593, ZNF594, ZNF605, ZNF607, ZNF611, ZNF618, ZNF630, ZNF639, ZNF646, ZNF668, ZNF669, ZNF678, ZNF681, ZNF682, ZNF692, ZNF695, ZNF696, ZNF697, ZNF70, ZNF701, ZNF707, ZNF71, ZNF711, ZNF714, ZNF74, ZNF766, ZNF771, ZNF775, ZNF785, ZNF786, ZNF8, ZNF813, ZNF816, ZNF827, ZNF83, ZNF836, ZNF841, ZNF888, ZNF92, ZNF93, ZP3, ZSCAN12, ZSWIM4, ZWINT
